Paper: PMC10846622
Source: Rummagene, which extracts columns of genes from supplementary tables. Genes are given as human symbols even where the study used another organism, and not in the table's order.

Column: mbc-34-ar114-s001.pdf-2-MIR1224
Genes (23): NICOL1, FOXB2, TNFRSF4, NKX1-1, ABHD16B, CCDC188, C1QTNF12, PIM3, DPP7, FBLL1, FOXQ1, HES6, EVA1B, CLIC3, FNDC10, NOVA1, FBXW5, BHLHA15, SLC2A4RG, CLDN3, ADRA2C, UCN, CEBPD
